Source: Rummagene, which extracts columns of genes from supplementary tables. Genes are given as human symbols even where the study used another organism, and not in the table's order.

Genes (5): MMP12, MMP3, MMP10, NONO, MMP1
Column: 12987_2022_Article_389.nxml--Primer
Caption: regimes (Fig. 1B). The flow conditions clustered from the static condition along principal component **2**  Differential gene expression between fully developed and disturbed steady flowGene nameLumicanMMP3MMP1MMP10FBXO32DNERSERPINB2MMP12

Genes (7): DNER, MMP1, MMP12, FBXO32, SERPINB2, MMP10, MMP3
Column: 12987_2022_Article_389.nxml--Most_downregulated_genes_in_disturbed_region

Paper: PMC9700938
